Gene lists read by software from the paper's tables and supplementary files (Rummagene). Names were converted to human gene symbols, whatever the organism studied; row order is not kept.

Genes (6): IL6, MT-CO2, GAPDH, MMP3, ACTB, MMP13
Column: rbad078_supplementary_data.docx-3-Gene
Caption: ratio of Mn(CH3COO)2·4H2O from low to high. The brief reaction conditions were shown in **Supplementary Table S1**  Click here for additional data file

Paper: PMC10640395
